Paper: PMC10884070
Gene lists read by software from the paper's tables and supplementary files (Rummagene). Names were converted to human gene symbols, whatever the organism studied; row order is not kept.

Column: 334_2023_932_MOESM1_ESM.xlsx-TableS7-Site
Genes (5): F7, F3, F8, ATP5PF, F2
